Paper: PMC12044666
Gene lists read by software from the paper's tables and supplementary files (Rummagene). Names were converted to human gene symbols, whatever the organism studied; row order is not kept.

Column: NIHMS2073475-supplement-Supplement.docx-0-Gene
Genes (10): DMD, DSC2, DSP, LMNA, MYBPC3, MYH7, TNNI3, TNNT2, TTN, VCL
